Paper: PMC9712652
Source: Rummagene, which extracts columns of genes from supplementary tables. Genes are given as human symbols even where the study used another organism, and not in the table's order.

Column: 41525_2022_341_MOESM1_ESM.pdf-1-ABCF1
Caption: (64% hearing loss, 69% hyperacusis) and SEVTIN (79% hearing loss, 94% hyperacusis) cohorts (Table **1**)  Supplemental material
Genes (23): CAMK2A CFAP251 BEST4 CNGB1 CANX BFSP1 ANKRD27 CCDC7 CD36 ADGRF3 CDC25B COLGALT1 CAMSAP2 ATP2A1 ACSF2 ACOX2 AGR3 CBX6 BCO2 CCDC63 ARPC5 CHRNA3 CEP131

Column: 41525_2022_341_MOESM1_ESM.pdf-2-CSMD2
Caption: (64% hearing loss, 69% hyperacusis) and SEVTIN (79% hearing loss, 94% hyperacusis) cohorts (Table **1**)  Supplemental material
Genes (30): DSC2 DYNLT2B ENTPD2 FOXK2 EEPD1 ETNPPL EVPL GPC2 DHX37 FGFR3 DHX38 GPRC5D CYLD DNAJB8 CSMD3 GPR176 GPAT3 DGKG CTC1 GREB1L GRIN3B EPPK1 DST HK3 FAM91A1 GDF11 GRIA3 F10 FRAS1 H1-10

Column: 41525_2022_341_MOESM1_ESM.pdf-3-HLA-DQA1
Caption: (64% hearing loss, 69% hyperacusis) and SEVTIN (79% hearing loss, 94% hyperacusis) cohorts (Table **1**)  Supplemental material
Genes (30): OGFOD3 IFI44 NOL4 LHX2 KDM4A MANBA OLA1 ITGA10 NT5C1A MAS1L IGFN1 KLHL36 LYG1 JPH2 MUC16 KCNT2 MAPK3 MEPE NAP1L3 MS4A12 KIR2DL3 NINL HTR3B MAPKAPK3 MERTK MUC5AC ITSN1 LFNG NRXN2 BLTP1

Column: 41525_2022_341_MOESM1_ESM.pdf-4-OR14A2
Caption: (64% hearing loss, 69% hyperacusis) and SEVTIN (79% hearing loss, 94% hyperacusis) cohorts (Table **1**)  Supplemental material
Genes (30): RAB2A PLD2 PKD2 PAK5 PRLR SDK2 PCSK6 RP1 RPUSD2 PLA2R1 PROM2 RP1L1 RNF123 OR8G1 PHACTR4 OR5M9 RNF168 POTEA PCSK4 OR4D1 PRDM2 RNF111 PHOX2B RAB25 OR4F6 PIK3R6 ROS1 MNMIP1 PTCH2 RPGRIP1L

Column: 41525_2022_341_MOESM1_ESM.pdf-5-SH3TC1
Caption: (64% hearing loss, 69% hyperacusis) and SEVTIN (79% hearing loss, 94% hyperacusis) cohorts (Table **1**)  Supplemental material
Genes (30): SYCP1 TRPM4 UNC13C TANC2 SLC12A9 SLC9A3 SYNE3 TAS1R3 STRN3 TMC8 SIPA1L2 SMPD1 SYNE2 TEX38 TMEM132D VSIG8 SLC22A11 TTPA TYRO3 SLCO4A1 TMEM232 TNFRSF10A SLC5A9 SYNE1 THAP9 TRANK1 TECPR1 SMYD4 SPTB TRIM26

Column: 41525_2022_341_MOESM1_ESM.pdf-6-WFIKKN2
Caption: (64% hearing loss, 69% hyperacusis) and SEVTIN (79% hearing loss, 94% hyperacusis) cohorts (Table **1**)  Supplemental material
Genes (7): ZPR1 ZZEF1 XPNPEP2 ZBTB10 ZSCAN5A ZNF132 WNK2

Column: 41525_2022_341_MOESM1_ESM.pdf-7-Gene
Caption: (64% hearing loss, 69% hyperacusis) and SEVTIN (79% hearing loss, 94% hyperacusis) cohorts (Table **1**)  Supplemental material
Genes (30): CEP131 CSMD2 GDF11 DNAJB8 ANKRD27 FAT2 CYLD BCL7C ENTPD2 GCKR GPAT3 GRIA3 CNTLN CRYBA4 DYNLT2B DST HLA-DQA1 ARHGAP40 CCDC66 DACT2 DNAH1 DGKG DNAH7 ATP7B CFAP251 FAM135A DMBT1 ACSF2 EEPD1 COLGALT1

Column: 41525_2022_341_MOESM1_ESM.pdf-8-HTR3B
Caption: (64% hearing loss, 69% hyperacusis) and SEVTIN (79% hearing loss, 94% hyperacusis) cohorts (Table **1**)  Supplemental material
Genes (30): OTOP1 PAK5 ITGA10 MPHOSPH10 PROM2 PCDH10 IGLL1 NINL SCN5A PLIN4 HTT LHX2 LGR4 LAMC2 NRXN2 PIK3R6 RHOB OR5M9 MAPK3 BLTP1 PRDM2 MERTK OR4F21 OLA1 SDK2 NT5C1A QTRT2 PASK NAP1L3 KDM4A

Column: 41525_2022_341_MOESM1_ESM.pdf-9-SH3TC1
Caption: (64% hearing loss, 69% hyperacusis) and SEVTIN (79% hearing loss, 94% hyperacusis) cohorts (Table **1**)  Supplemental material
Genes (24): SHANK1 SLC49A3 TMEM41A VSIG8 TRIM26 WHRN SPTB TMEM132D TAS1R3 WNK2 SYNE3 ZBTB10 WDHD1 SLCO4A1 TANC2 ZNF577 TNFRSF10A SYCP1 TUT4 ZPR1 TMEM232 TOGARAM2 TAF3 SLC12A9

Column: 41525_2022_341_MOESM1_ESM.pdf-10-AANAT
Caption: (64% hearing loss, 69% hyperacusis) and SEVTIN (79% hearing loss, 94% hyperacusis) cohorts (Table **1**)  Supplemental material
Genes (23): AMOTL2 ADAMTS17 ANLN ADAMTSL4 ACSBG2 AFAP1 ABCA3 APBB1IP AOX1 AKAP13 AMER1 ALKBH1 ANO9 ANKS1A AOC2 AKAP12 APBA3 LMTK1 AEBP2 ADGRV1 ADAM28 ACTR5 AHNAK

Column: 41525_2022_341_MOESM1_ESM.pdf-11-ARHGEF17
Caption: (64% hearing loss, 69% hyperacusis) and SEVTIN (79% hearing loss, 94% hyperacusis) cohorts (Table **1**)  Supplemental material
Genes (30): BCAS3 C10orf53 AXDND1 BMX C10orf90 BBOX1 BMPR2 ARHGEF4 BCL7C BTBD7 ATP13A5 BRD1 ATIC ATP2C1 BCL3 BFSP1 ARID1A BTBD1 ARID4A BEST4 ARHGEF9 ATRN BICD2 BRINP2 BARHL2 ATP2A1 ARSH BIRC6 BAZ2B ATG2A

Column: 41525_2022_341_MOESM1_ESM.pdf-12-C6orf132
Caption: (64% hearing loss, 69% hyperacusis) and SEVTIN (79% hearing loss, 94% hyperacusis) cohorts (Table **1**)  Supplemental material
Genes (30): CMIP CILP2 CDH1 CASZ1 CFAP54 CDK13 CAMK2A CFAP45 CDH16 CHPT1 CASKIN1 CEBPB CARNS1 CLSTN2 CHRNA3 CDC25B CFAP46 CCDC73 CCDC33 CARNMT1 CEP131 CFAP57 CABIN1 CCP110 CACNA1E CACNA1S CATSPER1 CHKA CFAP251 CARMIL3

Column: 41525_2022_341_MOESM1_ESM.pdf-13-CNGB1
Caption: (64% hearing loss, 69% hyperacusis) and SEVTIN (79% hearing loss, 94% hyperacusis) cohorts (Table **1**)  Supplemental material
Genes (30): CYLD DHX38 DESI1 DENND1A CORO1A CYP2J2 DHRS7C CSF1 DCTN1 CTNNBL1 CRACR2A COL6A6 DDIAS COG5 DACT2 DCBLD1 COL5A3 CWC25 DDX31 DCDC1 DGKG CSMD3 COL4A4 CSMD2 COPG1 CSMD1 COL6A3 DCHS1 CRB2 DHX37

Column: 41525_2022_341_MOESM1_ESM.pdf-14-DIAPH3
Caption: (64% hearing loss, 69% hyperacusis) and SEVTIN (79% hearing loss, 94% hyperacusis) cohorts (Table **1**)  Supplemental material
Genes (30): EML6 DIPK1C DOCK5 ENPP6 ETV5 ESF1 EXTL3 EXOC3L4 DNAH14 FAM186A EHD2 EFCAB5 EVPL DYNLT2B DNAH17 FAM135A DOK7 DPT DZIP3 DIDO1 EPHA7 EPHX3 EXD3 FAM170A DNAH7 F13B DST DNAJB8 FADS6 F7

Column: 41525_2022_341_MOESM1_ESM.pdf-15-FAM89A
Caption: (64% hearing loss, 69% hyperacusis) and SEVTIN (79% hearing loss, 94% hyperacusis) cohorts (Table **1**)  Supplemental material
Genes (29): FBXO7 FSTL5 H6PD GDF11 GPR83 GJB6 FBLN2 GBX1 FOXP2 HOXA7 GRB7 HTR3E GPC1 HLA-DQA1 H1-10 HEATR5B FRY HECA HDAC4 HTR1F IDUA HELZ2 HMCN2 GRK1 GPAT3 HSPG2 HTATSF1 FOXK2 HSD17B2

Column: 41525_2022_341_MOESM1_ESM.pdf-16-IL12RB1
Caption: (64% hearing loss, 69% hyperacusis) and SEVTIN (79% hearing loss, 94% hyperacusis) cohorts (Table **1**)  Supplemental material
Genes (30): KIF26B LAMA2 ITGAE KDM5A LIPG ITSN1 KDM4B LRBA LRRC53 JPH2 KLHL1 LRP4 LAMC3 ITPRID2 KMT2C KMT2B KRI1 KIDINS220 IZUMO3 LRRC74A LAMB2 KCNA5 KIF21B LRIF1 KLHDC2 INSR BLTP1 KLHL34 KCNG4 ITGAD

Column: 41525_2022_341_MOESM1_ESM.pdf-17-LRRFIP2
Caption: (64% hearing loss, 69% hyperacusis) and SEVTIN (79% hearing loss, 94% hyperacusis) cohorts (Table **1**)  Supplemental material
Genes (30): MRGPRF MFHAS1 MAP1S LTBP4 MMS22L MROH1 MERTK MRM3 MUC5B MCCC1 MMP25 MAD1L1 MAS1L MGAM MTUS2 MAST2 LRWD1 MACIR MCHR2 MORC2 MADD MUC5AC MAST4 LYSMD4 MICAL3 MCUR1 MUC16 MED23 MROH2B MUC4

Column: 41525_2022_341_MOESM1_ESM.pdf-18-MUC6
Caption: (64% hearing loss, 69% hyperacusis) and SEVTIN (79% hearing loss, 94% hyperacusis) cohorts (Table **1**)  Supplemental material
Genes (30): NFASC MYO18A MYO1C MX1 NFE2L3 MYO18B NINL NFATC4 MYBBP1A NUMA1 NKAIN2 NPHS1 NFX1 NAP1L3 MYOM3 MYO19 NAAA MYH14 NUP188 MYH4 MYO16 NCOA6 MYH7B NDST1 NAGA NBEAL2 NLRC5 NUP205 NEB NPTXR

Column: 41525_2022_341_MOESM1_ESM.pdf-19-NUP214
Caption: (64% hearing loss, 69% hyperacusis) and SEVTIN (79% hearing loss, 94% hyperacusis) cohorts (Table **1**)  Supplemental material
Genes (30): PCDH12 OGFOD1 PGBD2 OR4F6 PARVG OR5M9 PHOX2B OR8B8 PCSK6 OTOG OGN OPA1 OBSCN PAK5 PCDH15 OVOL1 PHF3 OTOF PHACTR4 PCNX3 PADI2 PACS1 PANX2 PAAF1 OR5P2 PHLDA1 OBSL1 PDZD2 PGR PANK1

Column: 41525_2022_341_MOESM1_ESM.pdf-20-PHRF1
Caption: (64% hearing loss, 69% hyperacusis) and SEVTIN (79% hearing loss, 94% hyperacusis) cohorts (Table **1**)  Supplemental material
Genes (30): PROM2 PRR14L POLN PPP1R26 PSMF1 PRMT8 PIDD1 PIGR PPAN PLEKHA6 PLEKHG5 PLXNB1 PRSS36 PSMB2 POLR3E POLR3B PIWIL3 PTPDC1 PLXNA3 PTCH1 PNPLA7 PKD1L1 PKHD1L1 PRR12 PTPN13 PIEZO2 PRRC2A PLA2G4E PSMD8 PRKAR1B

Column: 41525_2022_341_MOESM1_ESM.pdf-21-PTPN23
Caption: (64% hearing loss, 69% hyperacusis) and SEVTIN (79% hearing loss, 94% hyperacusis) cohorts (Table **1**)  Supplemental material
Genes (30): RIPOR1 RAI14 RGS7 SCART1 SEMA4D SHOC1 RGL4 RAD50 SEC14L1 RFLNA ROBO2 RFLNB PTPRK SCIN RBP3 RNPEP SEMA4A SDK2 SFRP1 PTPRU SETD1A PYGM SCNN1G RBBP6 PTPRJ PTPRT RCC1 SFPQ REV1 RAB2A

Column: 41525_2022_341_MOESM1_ESM.pdf-22-SKI
Caption: (64% hearing loss, 69% hyperacusis) and SEVTIN (79% hearing loss, 94% hyperacusis) cohorts (Table **1**)  Supplemental material
Genes (30): SLC4A5 SKIDA1 SLC5A9 SYTL3 SYNE2 SLIT2 NHERF1 SOX8 SUGP2 SRGAP3 SPTB TANC2 SRL TAS1R3 SNAPC4 TAS1R2 SLC25A23 SPEG SLC9A1 SYNE3 SLC16A5 SMIM32 SLC22A5 SLC4A11 SPPL2B SLC39A6 SUPT20H SYNE1 SORL1 SPATA13

Column: 41525_2022_341_MOESM1_ESM.pdf-23-TAT
Caption: (64% hearing loss, 69% hyperacusis) and SEVTIN (79% hearing loss, 94% hyperacusis) cohorts (Table **1**)  Supplemental material
Genes (30): TOM1 THAP8 UNC13C TECPR1 TMTC1 TOPBP1 TNXB TGS1 TRPM1 TRPM8 TRHR TTN TBC1D30 TNRC6C TNFRSF10A TMEM41A TJP2 TCOF1 TMEM187 UNC13D TIMM17B TRANK1 TFEB TCHH TRPM2 TRPM3 ULK4 TXNRD2 TSHZ2 TTLL8

Column: 41525_2022_341_MOESM1_ESM.pdf-24-USH1C
Caption: (64% hearing loss, 69% hyperacusis) and SEVTIN (79% hearing loss, 94% hyperacusis) cohorts (Table **1**)  Supplemental material
Genes (30): VSIG8 USP34 WNT10A ZC3HAV1 WDR72 ZNF451 ZNF132 ZNF124 ZNF407 XPO4 ZNF142 WNK2 WDR87 USHBP1 VEZF1 ZNF337 YIPF3 USH2A ZNF234 YLPM1 WFIKKN2 ZFP1 UTP20 WWC2 ZNF212 WDR64 ZNF679 ZNF644 UTRN USP28

Column: 41525_2022_341_MOESM1_ESM.pdf-26-ABCA13
Caption: (64% hearing loss, 69% hyperacusis) and SEVTIN (79% hearing loss, 94% hyperacusis) cohorts (Table **1**)  Supplemental material
Genes (20): ADAM8 ABCC10 ABCC8 ACOT6 ACAN AIRE ADAT2 ADGRB1 ADGRV1 ADH1B ABCC6 ACSM6 ADAM20 ABI3BP ABCG2 ADAMTS16 ADAMTSL2 ABCA5 AEBP2 AHNAK

Column: 41525_2022_341_MOESM1_ESM.pdf-27-AK9
Caption: (64% hearing loss, 69% hyperacusis) and SEVTIN (79% hearing loss, 94% hyperacusis) cohorts (Table **1**)  Supplemental material
Genes (30): ARSI ANKRD31 AXDND1 APC ARHGEF4 AKT2 ATP13A1 ANO9 ALS2 C10orf90 ALKBH1 ALMS1 BAHCC1 BDP1 BACH1 AKAP9 BRCA2 BEND7 ASIC4 ATR ATP2C2 ANK2 AKAP17A ARID1B APOB C16orf96 ATP7B BMP1 AVIL ALPK3

Column: 41525_2022_341_MOESM1_ESM.pdf-28-C3orf56
Caption: (64% hearing loss, 69% hyperacusis) and SEVTIN (79% hearing loss, 94% hyperacusis) cohorts (Table **1**)  Supplemental material
Genes (30): CCDC146 CEP131 CCDC33 CARD10 CASD1 CHAF1B CACNA1A CDHR5 CCR1 CCP110 CAMSAP2 CCDC42 CCDC141 CD226 CA9 CABIN1 LRTM3 CACNA1E CELSR1 CFAP65 CFAP92 CCNT1 CELSR2 C6orf141 CEP250 CD109 CBFA2T2 C6 CALCRL CD79A

Column: 41525_2022_341_MOESM1_ESM.pdf-29-CHKA
Caption: (64% hearing loss, 69% hyperacusis) and SEVTIN (79% hearing loss, 94% hyperacusis) cohorts (Table **1**)  Supplemental material
Genes (30): CYP26A1 DDN CRYBG3 CMYA5 DCAF4 COL14A1 CNTNAP4 COL12A1 CPD DAAM2 CUBN CLMN CPXM1 DDX60L CYLD DHX37 DENND5A CRYBG2 DHX16 DDX50 CORO1A CMTM3 DCLK2 CNGB1 CPA3 DHRS2 CROCC DBX2 COL16A1 CSMD2

Column: 41525_2022_341_MOESM1_ESM.pdf-30-DIDO1
Caption: (64% hearing loss, 69% hyperacusis) and SEVTIN (79% hearing loss, 94% hyperacusis) cohorts (Table **1**)  Supplemental material
Genes (30): DOP1B EGF DOK7 DNAJC1 DNAH17 DOK2 EEF1AKMT4-ECE2 DNAJC22 DNA2 DSCAML1 DNAI1 DNAH14 DNAH9 DIS3L2 DNAH5 DNAH6 DISP2 DMXL1 DNAJB8 DYNLT2B DST DOT1L EHBP1L1 DNAH8 DIXDC1 DLL1 DOCK7 DNASE1 DPYSL4 DYNC2H1

Column: 41525_2022_341_MOESM1_ESM.pdf-31-ENPP6
Caption: (64% hearing loss, 69% hyperacusis) and SEVTIN (79% hearing loss, 94% hyperacusis) cohorts (Table **1**)  Supplemental material
Genes (30): ESAM FNDC7 EPHA10 FBRS GARIN3 F10 EXOSC3 FGD5 FLG ESF1 FKTN FBP1 FBLN2 ERV3-1 FAM81A EXOC3L2 FNDC1 F2 FOXK2 EPHB4 FAM135A FAT2 FAM53A FREM2 FREM1 ETV5 FBN1 FBXO40 ENTPD7 FLG2

Column: 41525_2022_341_MOESM1_ESM.pdf-32-FREM3
Caption: (64% hearing loss, 69% hyperacusis) and SEVTIN (79% hearing loss, 94% hyperacusis) cohorts (Table **1**)  Supplemental material
Genes (30): HLA-DRB1 GRIK1 GTPBP6 HLA-DQA2 GOLGA6L2 IGDCC3 GJB6 GARRE1 HERC2 H1-2 IFNW1 HECTD4 GOLPH3L HOXC6 HIVEP2 HEATR1 HIVEP3 HELZ2 HK3 GLCCI1 FSIP2 GRK4 HHIPL1 GPRIN3 GNAT2 GSX2 GAK HERC1 HOXD13 HMCN2

Column: 41525_2022_341_MOESM1_ESM.pdf-33-IGDCC4
Caption: (64% hearing loss, 69% hyperacusis) and SEVTIN (79% hearing loss, 94% hyperacusis) cohorts (Table **1**)  Supplemental material
Genes (30): IL24 IQCE ITPRID2 KIAA1614 IL17RA JPH2 LAMA3 KATNAL2 INSRR IPO5 IVD ITGB4 KCNA7 KCNJ14 KIF17 KIDINS220 ITGAD ITGA7 KDM5A KIF27 KATNIP KRT35 KHDC3L IGSF11 BRD10 KMT2C IGSF9B KRT2 KRTAP5-7 IRS1

Column: 41525_2022_341_MOESM1_ESM.pdf-34-LAMA5
Caption: (64% hearing loss, 69% hyperacusis) and SEVTIN (79% hearing loss, 94% hyperacusis) cohorts (Table **1**)  Supplemental material
Genes (30): LARP4B MAPK8IP2 LHX2 LHCGR MACF1 LUC7L MAPK3 MCM3AP LRRIQ1 MCUR1 LRP2 MFHAS1 LRRC41 MEI1 MEGF6 MAP3K13 LAMC2 MGAM MAPKAPK3 LRRC30 LIMCH1 LRBA MEX3B MOCOS MAST4 LRRC9 MLIP LRRN4 MANSC1 MCM5

Column: 41525_2022_341_MOESM1_ESM.pdf-35-MOV10L1
Caption: (64% hearing loss, 69% hyperacusis) and SEVTIN (79% hearing loss, 94% hyperacusis) cohorts (Table **1**)  Supplemental material
Genes (30): NINL MPO NEB MYO7A NACA NIBAN3 MYH3 MYO5B NMUR2 MVP MYO18B NME8 NCOR2 MYO15A MUC5B NEIL2 NAV2 NLRP5 NCOA3 MYCBP2 MYO15B MSS51 MTUS1 NIN NCF4 NAP1L3 MRTFA N4BP2 MUC16 MUC4

Column: 41525_2022_341_MOESM1_ESM.pdf-36-NOC4L
Caption: (64% hearing loss, 69% hyperacusis) and SEVTIN (79% hearing loss, 94% hyperacusis) cohorts (Table **1**)  Supplemental material
Genes (30): OR4A16 NRG2 PHLDA1 OR4C11 NUAK2 OR6P1 PDPR PER1 NOL8 PCDH10 OVOL2 PCM1 OR10X1 NRP2 OR10J5 OR2A5 NUP210 NR1I2 NTNG2 NT5E P2RY6 PDIA4 PAM PHKA2 NOX4 OR14A2 OTOGL PDZD2 PAK5 NUDT19

Column: 41525_2022_341_MOESM1_ESM.pdf-37-PHLDB3
Caption: (64% hearing loss, 69% hyperacusis) and SEVTIN (79% hearing loss, 94% hyperacusis) cohorts (Table **1**)  Supplemental material
Genes (30): PNPLA1 PKD1L2 PMFBP1 PLIN4 PIEZO1 PRAM1 PLEC POLI POR PRDM2 PKD1L1 PM20D1 POLG PLXNB2 POLQ PKHD1 POU4F1 PITRM1 PKDREJ PHYHD1 PRR12 PIEZO2 PLCH1 PIKFYVE PIK3R4 PLXNA4 PIGR PLEKHH1 POLK PIK3C2G

Column: 41525_2022_341_MOESM1_ESM.pdf-38-PRR14
Caption: (64% hearing loss, 69% hyperacusis) and SEVTIN (79% hearing loss, 94% hyperacusis) cohorts (Table **1**)  Supplemental material
Genes (30): SCRIB RIF1 SAP130 RAD21L1 PSD2 SCUBE2 PRUNE2 SAMD9 RASGRP2 PTPRG SBF1 SCN7A RAD21 PSD3 RUSC2 PTPRJ RP1L1 SCN10A RUVBL2 RNF169 RPRD2 RC3H2 REV3L RAB3GAP2 PTPRZ1 PSMF1 RNF123 PTPRC RHOJ PSMD8

Column: 41525_2022_341_MOESM1_ESM.pdf-39-SDK2
Caption: (64% hearing loss, 69% hyperacusis) and SEVTIN (79% hearing loss, 94% hyperacusis) cohorts (Table **1**)  Supplemental material
Genes (30): SLC46A3 SIPA1L3 SHANK1 SMARCAL1 SFPQ SLC2A10 SLC27A5 SMG6 SEMA3G MTCL2 SNTB1 SIPA1L2 SPINK5 SLC49A3 SPTB SORBS2 SPARC SLC17A1 SETD2 SEMA3F SLC9A4 SLIT2 SPTA1 SPTBN5 SGSM1 SETD1A SLC22A3 SLC12A9 SMIM32 SEPTIN8

Column: 41525_2022_341_MOESM1_ESM.pdf-40-SPTLC2
Caption: (64% hearing loss, 69% hyperacusis) and SEVTIN (79% hearing loss, 94% hyperacusis) cohorts (Table **1**)  Supplemental material
Genes (30): SPMIP9 SYTL2 SZT2 TARBP1 TLN2 TET3 TG SRGAP3 TEDC1 STARD9 SYNE3 THBS1 TEP1 TBL1X TESK2 ST7L TBC1D32 TLR5 TAF6L TERT SYNE4 TCHH SPMAP2 TDRD6 SYNPO STAB1 SYNE2 TLR2 ST18 SVIL

Column: 41525_2022_341_MOESM1_ESM.pdf-41-TMC8
Caption: (64% hearing loss, 69% hyperacusis) and SEVTIN (79% hearing loss, 94% hyperacusis) cohorts (Table **1**)  Supplemental material
Genes (30): VSIG10 VWDE TMEM64 VWA5B1 VPS13C USP48 TMEM41A TRPM8 TUBGCP6 TRIM26 TNFRSF21 TRPV1 TMEM94 WDR36 TRAM2 TRIM28 TTLL11 WAPL TNRC6C TRPM2 TRIM21 TRERF1 TTN UNC79 TNFRSF10A TMEM71 TMEM8B WDHD1 TOPBP1 TTC6

Column: 41525_2022_341_MOESM1_ESM.pdf-42-WDR87
Caption: (64% hearing loss, 69% hyperacusis) and SEVTIN (79% hearing loss, 94% hyperacusis) cohorts (Table **1**)  Supplemental material
Genes (26): XIRP2 ZNF860 ZNF474 ZPR1 ZNF813 ZBTB21 ZFP30 ZC3H3 ZC3H4 ZNF653 ZNF324 ZNF614 ZNF334 ZC3H18 ZP4 ZNF24 WNK2 ZNF212 SCAND3 ZNF775 WNT9B ZNF266 WIPF3 ZNF609 YTHDC1 ZFHX3

Column: 41525_2022_341_MOESM1_ESM.pdf-43-ABCA13
Caption: (64% hearing loss, 69% hyperacusis) and SEVTIN (79% hearing loss, 94% hyperacusis) cohorts (Table **1**)  Supplemental material
Genes (22): GNA14 OR6C76 HRNR CCDC9B GPLD1 ITPRID1 CHRNA5 NUP214 MANSC1 CCNH MROH2A CFTR SLC60A2 CLEC4C CHDH ANO7 POFUT3 HSD3B1 OSMR KIAA0040 DUOX1 CRYBG2

Column: 41525_2022_341_MOESM1_ESM.pdf-44-PKHD1L1
Caption: (64% hearing loss, 69% hyperacusis) and SEVTIN (79% hearing loss, 94% hyperacusis) cohorts (Table **1**)  Supplemental material
Genes (26): SLC6A18 FAM227B SREK1IP1 HHLA2 CLEC4M SLC16A8 MUC4 PPP2R1B ZNF470 RAB25 TRIM64 ICAM3 ZNF343 LRRC66 CCDC66 TNFRSF10A HRNR ATIC REXO5 POMGNT1 CAPN3 ADGRD2 BAIAP3 MYOM2 PTCH2 ZNF83

Column: 41525_2022_341_MOESM1_ESM.pdf-45-OC90
Caption: (64% hearing loss, 69% hyperacusis) and SEVTIN (79% hearing loss, 94% hyperacusis) cohorts (Table **1**)  Supplemental material
Genes (18): PIPOX VPS13C SHISAL2B OSGEPL1 SREK1IP1 TOGARAM2 ZNF599 WFIKKN2 PCDHAC1 SPATA4 PRPH RAB44 TEKT3 OR52E8 RSRP1 SCNN1A OR3A1 TRPM4

Column: 41525_2022_341_MOESM1_ESM.pdf-46-ACP3
Caption: (64% hearing loss, 69% hyperacusis) and SEVTIN (79% hearing loss, 94% hyperacusis) cohorts (Table **1**)  Supplemental material
Genes (23): CHST4 ARIH1 CAPN15 ARMCX4 ATP1A4 C19orf12 ALDH1B1 INTS15 BMPER BRCA1 CD34 CEP131 LRTM3 ARAP1 ANKRD27 ARRDC5 B3GLCT ARMC7 BOD1L1 ARHGEF17 CCDC88B CEACAM20 BCAR1

Column: 41525_2022_341_MOESM1_ESM.pdf-47-CLCN1
Caption: (64% hearing loss, 69% hyperacusis) and SEVTIN (79% hearing loss, 94% hyperacusis) cohorts (Table **1**)  Supplemental material
Genes (30): EPHX1 ERCC2 EEA1 ELK3 FOXK2 HCRTR1 EVPL GPR63 DGLUCY CSMD2 H1-1 CLSTN1 ETV1 CPA5 FAIM2 GABRA6 DOCK11 CYB5R2 FBXL8 FGF4 EIF2AK4 DCAF8L1 ENPP7 ENTPD7 DTNB GUCY2C CLIC2 DNAH11 GMPPB CRAMP1

Column: 41525_2022_341_MOESM1_ESM.pdf-48-HEATR1
Caption: (64% hearing loss, 69% hyperacusis) and SEVTIN (79% hearing loss, 94% hyperacusis) cohorts (Table **1**)  Supplemental material
Genes (30): LTBP1 MAF HS3ST6 KNDC1 LRP8 KMT5A ISM2 LONRF3 MCPH1 LRIG1 MAGEC1 ISLR IGFN1 JCAD LAMA5 MPHOSPH9 MMP17 LUZP4 MAP3K4 MGA LY75 KMT2D LARGE2 KL LRWD1 MBD5 MED12 KISS1R MUC16 LRP10

Column: 41525_2022_341_MOESM1_ESM.pdf-49-NAGA
Caption: (64% hearing loss, 69% hyperacusis) and SEVTIN (79% hearing loss, 94% hyperacusis) cohorts (Table **1**)  Supplemental material
Genes (32): OR4D5 QRSL1 NTRK1 PRODH2 PCBP1 NLRP3 PEG3 PRRT3 PRRG3 NAV2 PLXNB1 PALD1 PAPSS1 PYGM PURA PELP1 POLH PCK1 RAB38 NINL PCDHA1 OR8U1 PAPPA PTPRU NBEAL2 NKD2 NOC2L PTCH1 NRDE2 RAB3D PKNOX2 RAB12

Column: 41525_2022_341_MOESM1_ESM.pdf-50-RALY
Caption: (64% hearing loss, 69% hyperacusis) and SEVTIN (79% hearing loss, 94% hyperacusis) cohorts (Table **1**)  Supplemental material
Genes (32): TAF6 SYNE3 TRIM55 STARD9 SCAF1 TRPM2 TCP11L1 TTYH2 SLC4A4 TRIM42 SLC24A2 SLC26A1 SOX9 UGT3A2 SPNS3 SLC15A5 TUBA8 RFX7 SLC45A4 SLC30A4 TRIM35 SELPLG THBS1 TMEM38A RP1L1 SORCS2 TMIE SELP SH3BP2 SPOPL SNAI3 SLC12A9

Column: 41525_2022_341_MOESM1_ESM.pdf-52-Gene
Caption: (64% hearing loss, 69% hyperacusis) and SEVTIN (79% hearing loss, 94% hyperacusis) cohorts (Table **1**)  Supplemental material
Genes (24): CCDC191 PGCKA1 AGFG2 ABCA7 CABP1 AGL KPLCE ARHGEF40 ACTL8 ATP6V1B1 BSN ADGRD2 BCR ARID1A ADGRG4 ANKRD27 AHNAK2 C3 BPIFB3 AP4M1 BRCC3 CALB1 ARRDC5 APOE

Column: 41525_2022_341_MOESM1_ESM.pdf-53-CDH3
Caption: (64% hearing loss, 69% hyperacusis) and SEVTIN (79% hearing loss, 94% hyperacusis) cohorts (Table **1**)  Supplemental material
Genes (32): COL14A1 DTNB CRELD2 FCRL6 GFI1B EP400 IDH2 GPKOW IFNA14 FAT1 CTNND2 CEACAM20 GMPR EML6 CTR9 FAT2 GABBR2 HOXA11 CDKN1C FAIM2 IVD CXCR5 IRGC CTBS DHRS2 CUBN FLCN DAAM2 HELZ2 HSPA12B HIPK4 EVPL

Column: 41525_2022_341_MOESM1_ESM.pdf-54-KCNH6
Caption: (64% hearing loss, 69% hyperacusis) and SEVTIN (79% hearing loss, 94% hyperacusis) cohorts (Table **1**)  Supplemental material
Genes (32): NUP210 PGPEP1 MAP3K4 MDN1 OTUD4 NRXN2 OR2H2 MEGF8 OR2T11 PAPPA LRP10 MUC12 LRTM1 OTOG NOL6 NPAS3 MECOM MYBBP1A LRP8 PGAP6 MUC4 NFXL1 NKD1 LAMA5 MCM2 NPHS1 MTUS2 MMP17 KIAA1549 LLGL2 KNDC1 PDZD2

Column: 41525_2022_341_MOESM1_ESM.pdf-55-PHKA1
Caption: (64% hearing loss, 69% hyperacusis) and SEVTIN (79% hearing loss, 94% hyperacusis) cohorts (Table **1**)  Supplemental material
Genes (32): STARD9 SLC25A48 CIMIP4 SIPA1L1 RGMA RPTOR TRANK1 TRIM36 SLC26A6 RAG1 TNS3 TTYH3 PYGM RYR3 RAB12 SORCS2 RBPJL TMEM151B TTN RTP5 STXBP5 SORL1 STAB1 RYR1 TMPRSS7 RP1L1 SOX13 SPG11 TRIM50 SMYD1 PSMB11 PON1

Column: 41525_2022_341_MOESM1_ESM.pdf-56-UBAC1
Caption: (64% hearing loss, 69% hyperacusis) and SEVTIN (79% hearing loss, 94% hyperacusis) cohorts (Table **1**)  Supplemental material
Genes (15): UPF3B ZC3H12C ZNF516 USP19 USP49 XRN2 ZMYM2 ZNF692 ZNRF3 ZNF266 ZXDC WNT9B ZCCHC14 ZNF385B VWA5B1

Column: 41525_2022_341_MOESM1_ESM.pdf-57-Unnamed_0
Caption: (64% hearing loss, 69% hyperacusis) and SEVTIN (79% hearing loss, 94% hyperacusis) cohorts (Table **1**)  Supplemental material
Genes (5): TUT4 DNAH7 FAM135A BLTP1 TMEM232

Column: 41525_2022_341_MOESM1_ESM.pdf-58-Unnamed_0
Caption: (64% hearing loss, 69% hyperacusis) and SEVTIN (79% hearing loss, 94% hyperacusis) cohorts (Table **1**)  Supplemental material
Genes (17): TMEM132D OR5M9 PRDM2 EEPD1 ENTPD2 COLGALT1 LHX2 CYLD ANKRD27 CEP131 GPAT3 TNFRSF10A PIK3R6 SYNE3 NAP1L3 SLCO4A1 KDM4A

Column: 41525_2022_341_MOESM1_ESM.pdf-64-A; 41525_2022_341_MOESM1_ESM.pdf-65-A
Caption: (64% hearing loss, 69% hyperacusis) and SEVTIN (79% hearing loss, 94% hyperacusis) cohorts (Table **1**)  Supplemental material
Genes (27): PTCH1 LAMA5 NAGA ZFHX3 PLXNB1 RP1L1 SLC12A9 ARHGEF17 LRTM3 EVPL CEP131 NBEAL2 RAB25 FOXK2 STARD9 LRWD1 TRPM2 PTCH2 NINL TNFRSF10A MUC16 PTPRU HEATR1 CSMD2 PYGM NAV2 SYNE3

Column: 41525_2022_341_MOESM1_ESM.pdf-66-Genes_overlapping
Caption: (64% hearing loss, 69% hyperacusis) and SEVTIN (79% hearing loss, 94% hyperacusis) cohorts (Table **1**)  Supplemental material
Genes (17): GCNT2 MTMR2 CYP2C19 NARS2 DCLK1 TALDO1 TUBB2A MFF HIBCH PRKRA TBCK GGT5 TCAF2 UGT2B15 GIMAP6 ADAMTS13 SLC25A24
